Gene lists read by software from the paper's tables and supplementary files (Rummagene). Names were converted to human gene symbols, whatever the organism studied; row order is not kept.

Genes (6): ADAM10, ADAM12, ADAM15, ADAM19, ADAM8, ADAM9
Column: pone.0121301.s001.pdf-0-ADAMs_screened
Caption: the 117 independent phage screens done in this work, 34 custom SH3 phage libraries (**S1 Table**)  Customized SH3-phage libraries used in follow-up screens.Several different reduction libraries lacking an increasing number of already identified SH3 domains were constructed and used as indicated to reveal additional ADAM interactors in the absence of their most preferred SH3 binding partners.(PDF)  Click here for additional data file

Paper: PMC4380453
